Source: Rummagene, which extracts columns of genes from supplementary tables. Genes are given as human symbols even where the study used another organism, and not in the table's order.

Genes (1983): ABCA1, ABI1, ACAD9, ACE, ACLY, ACSL1, ACTA2, ACTB, ACTG2, ACTR2, ACTR3, ADAM12, ADAM19, ADAM28, ADAM33, ADAM8, ADAMDEC1, ADAMTS1, ADAMTS6, ADAR, ADGRA2, ADGRE1, ADGRE2, ADGRE3, ADGRE5, ADGRG3, ADGRG5, ADK, ADM, ADRA1D, AFDN, AFF3, AGO1, AGO2, AGO3, AGPAT4, AGPAT5, AGT, AGTR1, AHNAK, AHNAK2, AICDA, AIF1, AIM2, AIMP2, AIRE, AK3, AK6, AKAP10, AKNA, AKT2, AKT3, ALOX12, ALOX15, ALOX5, ALPK2, AMPD3, AMPH, ANAPC5, ANGPT1, ANGPTL2, ANKH, ANKRD11, ANKRD45, ANO2, ANOS1, ANP32A, ANP32E, ANPEP, ANXA4, AOAH, AP1S1, AP3M1, APCDD1, APH1A, APH1B, APOB, APOBEC3B, APOBEC3G, APOBR, APOC1, APOL1, APOL2, APOL3, APOL6, APP, AQP1, AQP9, ARF6, ARG1, ARG2, ARHGAP1, ARHGAP4, ARHGAP5, ARHGAP9, ARHGDIB, ARHGEF7, ARID3A, ARID5B, ARL11, ARL6IP1, ARL8B, ARMC9, ARMCX1, ARPC1A, ARPC2, ARPC4, ARPC5, ARPC5L, ARPP19, ARRB2, ARRDC4, ARSL, ART4, ASAP1, ASB1, ASCL2, ASPM, ASPN, ATF1, ATF2, ATF3, ATF4, ATF5, ATF6, ATF7, ATM, ATP2B1, ATP5MC1, ATP6V1A, ATP6V1B2, ATP6V1C1, AURKA, AURKB, AVPI1, AZIN1, AZU1, B2M, B4GALT1, B4GALT5, BACH1, BAD, BAG1, BAK1, BANK1, BARD1, BATF2, BATF3, BAX, BAZ1A, BCAR1, BCAT1, BCL10, BCL11A, BCL11B, BCL2A1, BCL2L1, BCL6, BCL7B, BDKRB2, BDNF, BGN, BHLHE41, BHMT, BICD2, BIN2, BIRC3, BLK, BLNK, BLVRA, BLZF1, BMPER, BMX, BOC, BPI, BRAF, BRCA1, BRCA2, BST1, BST2, BTG2, BTK, BTN3A3, BTNL3, BUB1, C11orf87, C16orf54, C1QA, C1QB, C1QBP, C1QC, C1QTNF1, C1S, C2, C3, C3AR1, C4BPA, C4BPB, C5, C6, C7, C9, CA2, CACNA1A, CAD, CADM1, CALD1, CALM1, CALM2, CALM3, CALU, CAMK2A, CAMK2D, CAMK2G, CAMK4, CAMP, CAPN2, CAPZA2, CASP1, CASP10, CASP5, CASP8, CATSPER3, CAVIN1, CAVIN3, CBFB, CBL, CBR1, CBX1, CBX5, CCDC102B, CCDC148, CCDC25, CCDC81, CCDC88A, CCDC88B, CCL13, CCL17, CCL18, CCL19, CCL20, CCL22, CCL23, CCL28, CCL4, CCL5, CCL7, CCL8, CCNA1, CCNB1, CCNB2, CCND1, CCND2, CCND3, CCNE1, CCR1, CCR5, CCR7, CCRL2, CCT2, CCT3, CCT7, CCT8, CD101, CD14, CD160, CD163, CD164, CD177, CD19, CD2, CD200R1, CD209, CD226, CD244, CD247, CD248, CD274, CD28, CD2AP, CD300A, CD300LF, CD33, CD36, CD37, CD38, CD3D, CD3E, CD3G, CD4, CD40, CD44, CD48, CD5, CD52, CD53, CD55, CD58, CD59, CD5L, CD6, CD69, CD72, CD74, CD79B, CD80, CD81, CD83, CD84, CD86, CD8A, CD8B, CD96, CDC20, CDC37, CDC42, CDC42EP3, CDH5, CDK17, CDKN1A, CDKN1B, CDKN3, CEACAM1, CEACAM3, CEACAM4, CEACAM5, CEACAM6, CEACAM7, CEACAM8, CEMIP, CENPA, CENPE, CENPM, CEP55, CERK, CFAP299, CFB, CFD, CFL1, CFLAR, CFP, CH25H, CHAC1, CHD9, CHI3L1, CHI3L2, CHIT1, CHKA, CHN2, CHP1, CHRM2, CHUK, CIAO2A, CISD1, CISH, CITED2, CKAP4, CKB, CLCF1, CLDN12, CLEC10A, CLEC12A, CLEC12B, CLEC16A, CLEC1A, CLEC2B, CLEC4A, CLEC4C, CLEC4D, CLEC4E, CLEC5A, CLEC7A, CLIC4, CLIP1, CLMP, CLN8, CLTC, CLU, CNN1, CNR2, CNTF, CNTFR, CNTN3, CNTN6, COL11A1, COL11A2, COL18A1, COL1A1, COL1A2, COL3A1, COL5A1, COL5A3, COL8A2, COLEC10, COLEC12, COMP, COMT, COQ7, CORO1A, COX17, COXFA4L3, CPXM2, CR2, CRABP2, CREB1, CREB5, CREBBP, CRISP3, CRK, CRLF1, CRTAC1, CRTAM, CSF1, CSF1R, CSF2RA, CSF2RB, CSF3R, CSPG4, CST7, CSTB, CTF1, CTLA4, CTNNA1, CTNND2, CTSB, CTSC, CTSG, CTSH, CTSL, CTSS, CTSW, CTTN, CXCL1, CXCL10, CXCL11, CXCL12, CXCL13, CXCL16, CXCL2, CXCL3, CXCL5, CXCL8, CXCL9, CXCR2, CXCR3, CXCR4, CXCR5, CYB5R2, CYBA, CYBB, CYBRD1, CYP19A1, CYP27B1, CYP2J2, CYRIA, CYTIP, DAB2, DAPP1, DAZAP1, DCBLD2, DCLK2, DDIT3, DDR2, DDX21, DDX3X, DDX60, DEFA1, DEFA1B, DEFA3, DEFA4, DEFB1, DEFB103A, DEFB103B, DEFB106B, DEFB136, DEFB4A, DEK, DENND2B, DENR, DHFR, DHX58, DHX9, DIP2C, DIRAS3, DKK1, DKK3, DLC1, DLL1, DLL4, DMRTA1, DMXL1, DNAJB1, DNAJC2, DNM1, DNMT1, DOK2, DPT, DPY30, DRAM1, DRAP1, DRC10, DSC2, DSTN, DTX3L, DUSP1, DUSP14, DUSP3, DUSP5, DUSP7, DYNLL2, DYNLT1, DYSF, E2F1, E2F3, EBI3, ECE1, ECM1, EDIL3, EDN1, EGFL6, EGFR, EGR1, EGR2, EID3, EIF1, EIF1AX, EIF2AK2, EIF2AK4, EIF2B1, EIF2B3, EIF2B4, EIF2B5, EIF2S1, EIF2S2, EIF2S3, EIF3A, EIF3B, EIF3D, EIF3E, EIF3F, EIF3H, EIF3I, EIF3J, EIF3K, EIF3L, EIF3M, EIF4E, EIF4G1, EIF4G2, EIF4G3, EIF5, EIF5B, EIF6, ELANE, ELF1, ELF4, ELK1, ELN, ELOVL2, EMC6, EMILIN1, EMILIN2, EMP1, ENO1, ENPP1, ENPP2, ENTPD1, EOMES, EPB41, EPYC, EREG, ESD, ETAA1, ETS1, ETV3, ETV4, ETV6, EVA1B, EXTL2, EZR, F10, F11R, F12, F3, F5, F8, FABP1, FAF1, FAM107B, FAM162B, FAM20A, FAS, FASLG, FBL, FBLN1, FBLN5, FBLN7, FBXL2, FBXW2, FCAR, FCER1A, FCER1G, FCER2, FCF1, FCGR1A, FCGR2A, FCGR2B, FCGR2C, FCGR3A, FCGR3B, FCRL3, FCRL5, FCRLA, FCRLB, FDCSP, FER, FERMT2, FEZ2, FFAR2, FGD5, FGF1, FGF20, FGF5, FGFR1, FGL2, FGR, FHL1, FKBP1A, FKBP4, FLNA, FLT1, FMN2, FMOD, FMR1, FN1, FNBP1, FNTA, FOS, FOXF1, FOXF2, FOXN3, FOXO1, FOXP3, FPR1, FPR2, FPR3, FRS2, FSCN1, FST, FSTL1, FTL, FUT4, FUT7, FXN, FYB1, G0S2, G3BP1, GAB1, GABBR2, GABRB2, GADD45B, GADD45G, GADD45GIP1, GAPDH, GAS1, GAS2L3, GAS6, GAS7, GATA3, GBP1, GBP2, GBP3, GBP4, GCH1, GCNT1, GCSAM, GDF5, GFI1, GFRA1, GINS2, GJA1, GJB2, GJB6, GLIPR2, GLIS1, GLIS3, GLS, GLT8D2, GM2A, GMFG, GMIP, GMPR, GNA13, GNAI3, GNAQ, GNAS, GNB1, GNB4, GNB5, GNG11, GNG12, GNG2, GNG5, GNG7, GNL3, GNLY, GNPNAT1, GNS, GP1BA, GPAT2, GPI, GPR132, GPR161, GPR171, GPR176, GPR65, GPR84, GRAMD2B, GRAP2, GRB2, GREM1, GREM2, GRIA3, GRIK2, GRIP2, GRK3, GRK5, GRN, GRP, GSDMB, GSDMD, GSK3B, GSN, GSPT1, GUCY1A2, GUK1, GYS1, GZMA, GZMB, GZMH, GZMK, GZMM, H2AC18, H2AZ2, HAVCR2, HCAR3, HCLS1, HCST, HDAC2, HELLS, HERC5, HERC6, HESX1, HEXA, HEXB, HFE, HGF, HHEX, HIF1A, HILPDA, HIVEP3, HK2, HLA-A, HLA-B, HLA-C, HLA-DMA, HLA-DMB, HLA-DOA, HLA-DOB, HLA-DPA1, HLA-DPB1, HLA-DQB1, HLA-DQB2, HLA-DRA, HLA-DRB1, HLA-E, HLX, HMGB1, HMGB2, HMMR, HNMT, HNRNPA0, HNRNPA1, HNRNPAB, HNRNPM, HNRNPU, HOMER2, HOXC11, HP, HP1BP3, HPCAL1, HRAS, HRH1, HS3ST1, HS3ST2, HS6ST1, HSBP1, HSD11B1, HSD17B2, HSH2D, HSP90AA1, HSP90AB1, HSPA14, HSPA1L, HSPA2, HSPA5, HSPB3, HSPH1, HTRA1, HUWE1, HVCN1, ICAM1, ICOS, IDO1, IER3, IFI16, IFI27, IFI35, IFI44, IFI44L, IFI6, IFIH1, IFIT1, IFIT2, IFIT3, IFIT5, IFITM1, IFITM2, IFITM3, IFNAR2, IFNG, IFNGR1, IFNGR2, IFNL1, IFNL2, IFRD1, IGF1, IGF1R, IGFBP4, IGFBP6, IGH, IGHMBP2, IGK, IGLL1, IGSF6, IKBKB, IKBKE, IKBKG, IKZF1, IKZF2, IKZF3, IL10, IL10RA, IL11, IL11RA, IL12A, IL12B, IL12RB1, IL12RB2, IL15, IL15RA, IL16, IL17A, IL17D, IL17F, IL17RA, IL18, IL18BP, IL18R1, IL18RAP, IL19, IL1A, IL1B, IL1R1, IL1RAP, IL1RN, IL2, IL20, IL21, IL22, IL23A, IL23R, IL26, IL27, IL27RA, IL2RA, IL2RB, IL2RG, IL31RA, IL32, IL37, IL38, IL3RA, IL5, IL5RA, IL6, IL6R, IL6ST, IL7, IL7R, IL9, ILF3, IMMT, IMPDH2, INHBA, INPP5B, INPP5D, INPP5F, INPPL1, INSIG1, IPO5, IQGAP1, IQGAP2, IRAG1, IRAG2, IRAK1, IRAK2, IRAK3, IRAK4, IRF1, IRF2, IRF2BP2, IRF4, IRF7, IRF8, IRF9, IRS1, ISG15, ISG20, ITGA1, ITGA3, ITGA4, ITGA6, ITGAE, ITGAL, ITGAM, ITGAV, ITGAX, ITGB1, ITGB2, ITGB5, ITGB7, ITK, ITPA, ITPR1, ITPR2, ITPRIPL2, ITSN1, JAK1, JAK2, JAKMIP1, JAM2, JAM3, JCHAIN, JUN, JUP, KANK2, KCNA3, KCNJ3, KCNMB1, KCNMB2, KCNQ5, KDELR2, KHSRP, KIR2DL1, KIR2DL2, KIR2DL3, KIR2DL4, KIR2DL5A, KIR2DS1, KIR2DS2, KIR2DS3, KIR2DS5, KIR3DL1, KIR3DL3, KIR3DS1, KIRREL3, KITLG, KLC1, KLF1, KLF17, KLF2, KLF4, KLF6, KLHL6, KLRB1, KLRC3, KLRC4, KLRD1, KLRG1, KMO, KPNA3, KPNB1, KRAS, KRT8, KRTAP1-5, KRTAP3-1, KTN1, L1CAM, LACTB, LAG3, LAIR1, LAMC1, LAMP3, LANCL1, LAP3, LAT, LAYN, LBP, LBR, LCK, LCN2, LCP2, LDHA, LDLR, LEF1, LEPR, LEPROT, LGALS12, LGALS2, LGALS3, LGALS3BP, LGALS4, LGALS9, LGI2, LGMN, LIF, LIFR, LILRA1, LILRA2, LILRA5, LILRA6, LILRB1, LILRB2, LILRB3, LILRB4, LILRB5, LIME1, LIMS1, LIPA, LMAN2, LMNB1, LMO2, LMOD1, LOXL2, LOXL4, LPAR6, LPCAT2, LRP1, LRRC15, LRRN3, LSP1, LSR, LTA, LTA4H, LTB4R, LTBR, LTC4S, LTF, LUC7L3, LUM, LY6E, LY6K, LY75, LY86, LY96, LYN, LYNX1, LYZ, LZTR1, M6PR, MACIR, MACROH2A1, MAF, MAFB, MAL, MAMLD1, MAN1A1, MAP2K1, MAP2K2, MAP2K4, MAP2K5, MAP2K6, MAP3K1, MAP3K12, MAP3K2, MAP3K3, MAP3K4, MAP3K5, MAP3K7, MAP3K7CL, MAP3K8, MAP4K4, MAPK1, MAPK14, MAPK3, MAPK8, MAPK9, MARCHF1, MARCHF4, MARCKS, MARCO, MASP1, MATR3, MAVS, MBNL1, MCL1, MCM10, MCM2, MDH2, MDM2, MED1, MED14, MEF2A, MEF2C, MEGF10, MERTK, MET, MFGE8, MGARP, MGLL, MICAL3, MICOS10, MICU3, MIS12, MIS18A, MIS18BP1, MKI67, MKX, MLF1, MMP1, MMP10, MMP19, MMP25, MMP8, MMP9, MN1, MNDA, MOXD1, MPC1, MPEG1, MPO, MPP4, MRC1, MRC2, MRGPRF, MRPL49, MRPL51, MRPS15, MRPS17, MRPS25, MS4A1, MS4A2, MS4A3, MS4A4A, MS4A6A, MS4A7, MSC, MSR1, MTDH, MTF1, MTOR, MTSS1, MTUS1, MX1, MX2, MXRA5, MXRA8, MYD88, MYDGF, MYL12A, MYL6, MYL9, MYO5A, MYPN, MZB1, NAA50, NAIP, NAMPT, NAP1L1, NAPEPLD, NAPSA, NASP, NAT9, NBPF3, NCAPG, NCF2, NCF4, NCK1, NCKAP1L, NCOA2, NCOA4, NCOR2, NCR3, NDC80, NDFIP1, NDUFA12, NDUFAB1, NDUFS6, NDUFV2, NEBL, NECAP2, NECTIN2, NEK4, NEK7, NELL2, NENF, NEXN, NFASC, NFAT5, NFATC1, NFATC2, NFATC3, NFATC4, NFE2L2, NFE2L3, NFIA, NFIL3, NFKB1, NFKB2, NFKBIA, NFKBIE, NFKBIZ, NGF, NGFR, NHP2, NIBAN1, NID2, NISCH, NKAP, NKAPL, NKG7, NKTR, NKX3-2, NLRC3, NLRC4, NLRP1, NLRP10, NLRP3, NMI, NOD1, NOD2, NOL7, NONO, NOP10, NOP58, NOTCH1, NOTCH4, NPM3, NPTN, NPY1R, NR3C1, NR4A3, NRAS, NRP1, NRP2, NRROS, NRXN3, NSMCE1, NTF3, NTN4, NTSR1, NUB1, NUCKS1, NUDC, NUDT5, NUMA1, NUP85, NXPH3, OAS1, OAS2, OAS3, OASL, OCRL, ODC1, ODF2, OLFM4, OLFML3, OLR1, OR1J2, OSBPL8, OSM, OSMR, OTOF, OXCT1, OXTR, P2RX7, P2RY13, P2RY14, P2RY8, P3H3, P4HA3, PAG1, PAICS, PAIP1, PAK1, PAK2, PAMR1, PANX1, PARK7, PATJ, PAX3, PAX5, PAX8, PBRM1, PCBD2, PCDHGA3, PCDHGB5, PCOLCE, PCYOX1, PDCD1, PDCD1LG2, PDE4B, PDE4DIP, PDE5A, PDE8B, PDGFA, PDGFB, PDGFC, PDGFD, PDGFRA, PDGFRB, PDGFRL, PDLIM4, PDLIM7, PDPK1, PDPN, PDS5A, PDZRN3, PEA15, PECAM1, PFKFB3, PFKP, PGLYRP1, PI15, PI3, PIAS1, PIAS4, PICALM, PIK3AP1, PIK3C2A, PIK3C2B, PIK3C3, PIK3CB, PIK3CD, PIK3CG, PIK3R1, PIK3R4, PILRA, PIM2, PINK1, PIP4K2A, PIP5K1A, PKD2, PKIG, PLA1A, PLA2G2D, PLA2G5, PLA2G7, PLA2R1, PLAUR, PLCB1, PLCB2, PLCB4, PLCD4, PLCE1, PLCG1, PLCG2, PLCL2, PLCXD3, PLD3, PLEK, PLEKHA1, PLEKHA3, PLEKHA4, PLOD2, PLPP4, PLPPR4, PLSCR1, PLXDC1, PMAIP1, PMEPA1, PML, PNN, PODN, POLE4, POLR2F, PON2, PPA1, PPARA, PPID, PPM1L, PPP1CB, PPP1R10, PPP1R12A, PPP1R14A, PPP1R14B, PPP1R15A, PPP1R3D, PPP1R7, PPP2CB, PPP2R2A, PPP2R5C, PPP2R5E, PPP3CA, PPP3CB, PPP3R1, PPP4C, PRAM1, PRDM1, PRELP, PRF1, PRG2, PRIM1, PRKAG1, PRKAR2A, PRKCA, PRKCB, PRKCD, PRKCI, PRKD1, PRKD3, PRKG1, PRKRA, PRKX, PROS1, PRR16, PRRX1, PRRX2, PRTN3, PRUNE2, PSEN1, PSEN2, PSENEN, PSG2, PSG5, PSG7, PSG9, PSMA2, PSMB10, PSMB5, PSMB6, PSMB8, PSMB9, PSMD1, PSME1, PSTPIP1, PTAFR, PTBP3, PTCH1, PTCRA, PTEN, PTGER2, PTGER4, PTGES, PTGFR, PTGFRN, PTGS2, PTK2, PTK2B, PTMA, PTPN11, PTPN6, PTPN7, PTPRA, PTPRC, PTPRM, PTS, PTTG1, PTX3, PVRIG, PXDN, PYCARD, PYHIN1, QKI, QPCT, RAB11FIP5, RAB31, RAB34, RAB5A, RAC1, RAC2, RACK1, RAD21, RAD51AP1, RAE1, RAF1, RALB, RAN, RAP1A, RAP1B, RAP2B, RAPGEF6, RASGRP1, RASSF4, RASSF5, RBBP4, RBBP6, RBM39, RBPJ, RCN3, RDX, RECK, RELA, RELB, RELT, RENBP, RERE, RETN, RETREG1, RFC5, RFK, RFX5, RGL3, RGMB, RGS1, RGS10, RGS13, RGS4, RGS6, RHEB, RHOA, RHOB, RHOH, RHOJ, RHOQ, RHOT2, RHOU, RIGI, RIN1, RIPK1, RIPK2, RIPK3, RNASE3, RNASE6, RNASE7, RNASEH2C, RNASET2, RND3, RNF114, RNF125, RNF13, RNF130, RNF19B, RNF7, RNPS1, ROCK1, ROCK2, RPA1, RPGR, RPL10A, RPL11, RPL12, RPL14, RPL15, RPL18, RPL19, RPL22, RPL24, RPL27, RPL29, RPL3, RPL31, RPL34, RPL35A, RPL36A, RPL37, RPL37A, RPL4, RPL5, RPL6, RPL7, RPL8, RPLP0, RPLP1, RPLP2, RPS15, RPS15A, RPS2, RPS24, RPS3, RPS6, RPS6KA5, RPS6KB1, RPS9, RRAGA, RRAS, RRBP1, RSAD2, RTL3, RTN4, RUNX3, S100A12, S100A4, S100A8, S100A9, S1PR4, S1PR5, SAE1, SAMD9, SAMD9L, SAMHD1, SAMSN1, SASH1, SAT1, SATB1, SCARB1, SCARB2, SCARF2, SCG2, SCN9A, SCRG1, SDC1, SDC4, SDHD, SDS, SEC11C, SEC14L1, SEC62, SECTM1, SELENBP1, SELENOK, SELENOP, SELL, SELPLG, SEMA3A, SEMA4A, SEMA5A, SEMA6D, SEMA7A, SEPTIN11, SEPTIN2, SEPTIN7, SERINC3, SERP1, SERPINA1, SERPINB1, SERPINB8, SERPINB9, SERPIND1, SERPINF1, SERPING1, SET, SF3B1, SF3B5, SFN, SFRP1, SFRP2, SFTPB, SFXN1, SGCD, SGK1, SH2D2A, SH3BGRL, SH3BP5, SH3GLB1, SH3PXD2A, SHC1, SHCBP1, SHFL, SHMT2, SHOX, SIDT2, SIGLEC1, SIGLEC10, SIGLEC14, SIGLEC5, SIGLEC7, SIGLEC9, SIRPA, SIRPB1, SIRPG, SIT1, SKAP1, SKAP2, SLAMF1, SLAMF7, SLAMF8, SLC11A1, SLC15A3, SLC16A2, SLC22A4, SLC2A6, SLC30A4, SLC31A2, SLC35G2, SLC38A11, SLC38A6, SLC48A1, SLC4A7, SLC7A5, SLC8A1, SLCO2B1, SLCO5A1, SLFN5, SLIT2, SLITRK4, SLPI, SMAGP, SMC3, SMIM10L1, SMIM14, SMIM2, SMO, SMPDL3B, SNRNP27, SNRNP70, SNRPD1, SNX2, SNX3, SOCS1, SOCS3, SOD2, SOS1, SOS2, SP100, SP110, SP140, SPARC, SPCS2, SPCS3, SPHK1, SPHKAP, SPI1, SPIB, SPIC, SPN, SPON1, SPRED1, SPTA1, SPTLC2, SQSTM1, SRGAP2, SRGN, SRRM1, SRRM2, SRSF10, SRSF3, SRSF7, SSB, SSC5D, SSPN, SSRP1, SSTR1, STAB1, STAB2, STAP1, STAP2, STAT1, STAT2, STAT3, STAT4, STAT5B, STC1, STK10, STOM, STUB1, STX11, STXBP2, STXBP6, SULF1, SULF2, SUPT16H, SUPT3H, SUSD5, SVEP1, SYK, SYNC, SYNCRIP, SYNGR2, SYNJ2, SYT14, TAB1, TAB2, TAB3, TACC1, TAF15, TAGAP, TANK, TAP1, TAP2, TAPBP, TARBP1, TARP, TBX15, TBX21, TBX3, TCF3, TCF4, TCF7, TCN2, TEC, TEK, TESPA1, TFDP2, TFF1, TFRC, TGFB3, TGFBI, TGFBR2, TGM1, TGM2, THBS2, THBS4, THEM4, THEMIS, THEMIS2, THRB, THSD4, THY1, TIAM1, TIMD4, TIMM13, TIMM50, TIMP1, TIMP2, TIMP3, TIPE2, TKT, TLN2, TLR1, TLR2, TLR3, TLR4, TLR5, TLR6, TLR7, TLR8, TMBIM6, TMED2, TMEM119, TMEM123, TMEM158, TMEM200A, TMEM204, TMEM47, TMEM50A, TMEM97, TMEM9B, TMIGD2, TMPO, TNC, TNF, TNFAIP2, TNFAIP3, TNFRSF11A, TNFRSF11B, TNFRSF18, TNFRSF19, TNFRSF1B, TNFSF10, TNFSF11, TNFSF13B, TNFSF14, TNFSF4, TNIP3, TNK2, TOLLIP, TOR1AIP1, TOR1B, TOX, TP53, TPD52, TPM1, TPM2, TPM4, TPP1, TPST2, TRA2B, TRAF1, TRAF6, TRAM1, TRAT1, TREM1, TREML2, TREML4, TRHDE, TRIM21, TRIM22, TRIM38, TRMT9B, TRPC4, TRPS1, TSC1, TSC22D1, TSPAN15, TSPAN3, TUBB2A, TUBB2B, TULP1, TWIST1, TWIST2, TXK, TXNIP, TXNRD2, TYK2, TYMP, TYMS, TYROBP, UACA, UBALD2, UBASH3A, UBASH3B, UBC, UBD, UBE2C, UBE2D3, UBE2L6, UBE2N, UBE3A, UBL4B, UBQLN2, UCHL5, UCP2, UFM1, UNC13D, UNC5B, UNC93B1, UQCRFS1, UQCRQ, USP1, USP15, USP18, USP25, USP36, USP53, USPL1, UVRAG, VAMP3, VAMP5, VANGL1, VARS1, VASP, VAT1L, VAV2, VCAM1, VCAN, VCL, VEGFA, VEGFB, VEGFC, VENTX, VIM, VKORC1, VMA21, VMP1, VRK1, VSIG4, VSTM1, WARS1, WAS, WASL, WDFY4, WDR12, WIPF1, WNK1, WNT5A, WNT5B, WT1, WWP1, XAF1, XBP1, YES1, YWHAE, YWHAH, YWHAZ, ZAP70, ZBP1, ZBTB20, ZBTB32, ZBTB7C, ZC3H12D, ZCCHC24, ZEB1, ZEB2, ZFHX3, ZFPM2, ZNF101, ZNF486, ZNF683, ZNF831, ZP4, ZYX
Column: 41598_2020_74391_MOESM1_ESM.xlsx-Supplementary_Data_14-Data_S14_Gene_sets_used_for_GSVA
Caption: of genes significantly up- and downregulated in LA can be found in Supplementary Data **S1**  Supplementary information 1

Paper: PMC7562741 (part 4 of 4)
